Source: Rummagene, which extracts columns of genes from supplementary tables. Genes are given as human symbols even where the study used another organism, and not in the table's order.

Genes (5): COL5A3, HSD17B2, CFH, IDI1, WNT16
Column: 12938_2024_Article_1298.nxml-Table_2-Gene_ID; 12938_2024_Article_1298.nxml-Table_2-Gene_name

Paper: PMC11488381
